Paper: PMC12614438
Gene lists read by software from the paper's tables and supplementary files (Rummagene). Names were converted to human gene symbols, whatever the organism studied; row order is not kept.

Column: jco-43-3750-s002.pdf-36-TranSS-seq
Genes (12): PAX7 TP53 STAG2 ERG FOXO1 FUS FLI1 BCOR PAX3 CCNB3 CIC EWSR1

Column: jco-43-3750-s002.pdf-36-Unnamed_0
Genes (14): BRD3 CDH11 BRD4 EGFR CIC CAMTA1 CCNB3 ZFTA BRAF BCOR ALK EPC1 DNAJB1 ERG

Column: jco-43-3750-s002.pdf-36-Unnamed_1
Genes (14): ETV1 MAML2 ETV6 HMGA2 EWSR1 FGFR1 FGFR3 GLI1 FUS ETV4 FOXO1 FOSB ETV5 FOXO4

Column: jco-43-3750-s002.pdf-36-LaMPP
Genes (14): PDGFB NTRK1 NTRK3 NTRK2 NCOA1 NCOA2 NUTM1 PHF1 PLAG1 MYB MYBL1 MRTFB MET MEAF6

Column: jco-43-3750-s002.pdf-36-Unnamed_2
Genes (14): SS18L1 TAF15 STAT6 PPARG SS18 RELA PRKCD ROS1 PRKCA PRKCB QKI PRKACA RET RAF1

Column: jco-43-3750-s002.pdf-36-Unnamed_3
Genes (8): YAP1 TFEB VGLL2 TFG TCF12 TFE3 USP6 YWHAE
